Gene lists read by software from the paper's tables and supplementary files (Rummagene). Names were converted to human gene symbols, whatever the organism studied; row order is not kept.

Genes (456): AATF ABCF1 ABI3 ACLY ADCY7 ADGRE3 AGTRAP AHNAK AKAP13 AKAP8L ALDH3B1 ALDOA ALKBH5 ALOX5 AMPD2 ANKFY1 ANTXR2 ANXA6 AP1M1 AP2A1 ARGLU1 ARHGAP1 ARHGAP25 ARHGAP30 ARHGAP4 ARHGEF1 ARHGEF6 ARID1A ARID1B ARID3A ARRDC3 ASGR2 ASXL2 ATOSB ATP11A ATP6V0B ATXN2L ATXN7L3 BAG6 BAZ2A BCKDHA BCL2A1 BCL7B BRD4 BST1 C16orf54 C6orf89 CALHM6 CAMKK2 CAMTA2 CCDC69 CCDC97 CD14 CD244 CD300A CD300C CD300E CD48 CD93 CDKN1B CELF2 CES1 CFP CHD4 CHST15 CIDEB CIMAP1B CLEC12A CLEC4E CLSTN1 CNOT3 CORO7-PAM16 CRISPLD2 CRTC2 CSF3R CSK CSNK1G2 CSRNP1 CTSB CYP2S1 DAGLB DBP DCAF12 DCAF15 DCPS DDX49 DDX54 DEDD DEDD2 DENND1A DENND1C DENND5A DGCR2 DHPS DHX8 DLGAP4 DLST DNAJC5 DNASE1L1 DNM2 DOK3 DRG2 DTX3L DUSP1 DUSP10 DUSP2 DUSP22 DUSP6 DYNC1H1 DYNLT1 DYSF ECE1 EEFSEC EHBP1L1 EIF2B1 EIF3B EIF4E3 ELMO1 EMD EP400 EPS15L1 ETS2 EXT1 FAM110A FAM117B FAM193A FBXL5 FCAR FCN1 FGD2 FHL3 FLI1 FOS FOSB FOSL2 FOXN3 FPR1 G0S2 GABARAPL1 GANAB GAS7 GBF1 GBP4 GCH1 GLT1D1 GLUL GMIP GNA15 GPATCH8 GPCPD1 GPS1 GRAMD1A GTF2F1 H2BC21 HBEGF HCLS1 HEBP2 HELZ HIPK1 HP1BP3 HPSE HUWE1 HVCN1 ICAM1 ICAM2 ICAM3 IER2 IFITM1 IFITM3 IL27RA IL6R IRF9 IRS2 ISG20L2 ITFG2 ITGA4 ITGA5 ITGB2 JMJD8 KANSL1 KDM1B KDM3B KDM6B KLF10 KLF2 KLF3 KLF4 KLF6 KLF7 KPNA6 KSR1 LAT2 LATS2 LENG8 LGALS2 LILRA1 LILRA2 LILRA3 LILRA5 LILRA6 LMNB1 LPCAT1 LRP10 LRRC25 LTB4R LYST MAFB MAP3K1 MAP3K3 MAPK3 MARCKS MARK2 MAST3 MAU2 MCRIP1 MED13L MED29 MEFV MFNG MIDN MINK1 MKNK2 MLKL MLLT1 MNDA MPEG1 MRPL2 MRTFA MS4A7 MSL1 MT1F MTA2 MVP MXD1 MYADM MYD88 MYO1G NADK NAMPT NAPRT NBEAL2 NBPF14 NCOA2 NCOA6 NDE1 NDFIP1 NDST2 NFAM1 NFKB1 NFKBIZ NHERF1 NINJ1 NLRP1 NLRP12 NLRP3 NOCT NOTCH1 NOTCH2 NR4A2 NRGN NUAK2 NUP210 NUP214 NXF1 OAS2 OTUD1 OTUD5 P2RX1 P2RY13 P2RY8 PADI4 PAF1 PAXX PELI1 PER1 PFDN5 PFKFB3 PFKL PGS1 PHACTR4 PHF12 PHF2 PHF21A PHKG2 PIGS PIK3CD PITPNC1 PLAC8 PLCB2 PLIN3 PLPPR2 PLXNC1 PNPO POLR2A POU2F2 PPIF PQBP1 PRAM1 PRMT2IP PRPF19 PRPF6 PRRC2A PRRC2B PRRG4 PSME2 PTAFR PTPN18 PTPRC PUM1 PXN QRICH1 RAB24 RAB3D RAF1 RANBP3 RAP2B RARA RASA3 RASGRP4 RASSF3 RASSF5 RBCK1 RBM12 RBM22 RBP7 RGS2 RHBDF2 RHOB RIPK2 RIPOR2 RNASE2 RNF10 RNF122 RNF126 RNF149 RNF213 RPS25 RSRP1 RXRA S100A12 SAFB SAP130 SBNO2 SEC24C SECTM1 SELENOW SELL SERPINB9 SF3A1 SGK1 SGSH SH2B3 SH2D3C SH3KBP1 SHC1 SHTN1 SIK3 SIN3A SIRPB1 SIRPB2 SLC11A1 SLC16A6 SLC2A3 SLC31A2 SLC35F6 SLC38A12 SLC44A2 SLC46A2 SLC9A8 SLCO3A1 SMC1A SMCR8 SNN SNX20 SOCS3 SORL1 SOX4 SP110 SPEN SRSF6 SSH2 STAT2 STK17B STX11 SUN2 SUSD1 TAGAP TANGO2 TAP1 TBC1D9 TCF7L2 TCIRG1 TET3 TFE3 THBS1 THEMIS2 THOC5 TLR8 TMC8 TMEM120A TMEM127 TMEM131L TMEM167B TMEM176A TMEM214 TMUB2 TNFAIP2 TNFAIP3 TNFRSF1A TNFSF10 TNFSF13 TNFSF13B TNFSF8 TNRC18 TOM1 TOR1B TPCN1 TRABD TRAFD1 TREM1 TRIB1 TRIM27 TRMT1 TSPAN14 TTC7A TUBGCP2 TYMP UBAC2 UNC13D UNC93B1 UPF1 USP3 VAMP5 VAV1 VCAN VEZF1 VNN2 VPS11 VPS52 VRK3 VSIR WDTC1 WWP2 XAB2 XRCC1 YJU2B YPEL2 YPEL3 YWHAB ZBTB2 ZBTB7B ZDHHC5 ZFAND5 ZFP36L1 ZNF185 ZNF384
Column: mmc6.xlsx-Table_S5-Supplementary_Table_S5

Genes (229): ABT1 ACSL3 ADAM10 ADI1 ADSL AFF1 AFTPH AIFM1 ALKBH7 ALOX15 ANKRD44 ANTKMT AP1S1 AP3M1 ARHGAP10 ARHGAP18 ARL3 ARPC2 ATF2 ATF5 ATL3 ATP1B1 ATP2B1 ATP5PB BATF3 BLNK BLOC1S2 BLOC1S6 BNIP3 C1QB C1QC C1orf54 C8orf33 CALCRL CAMLG CASP3 CCDC107 CCL17 CCL23 CCL26 CD1A CD1B CD1C CD1E CD200R1 CD209 CD226 CERK CHMP5 CLIC2 CMAS CMTM6 CMTM8 COPS2 COX7C CPVL CREB3 CREBL2 CTNNAL1 CWF19L1 CXCR1 CYB5B CYP51A1 DCTN6 DCTPP1 DDB2 DEK DHCR24 DHRSX DNAJC3 DNAJC4 DNAJC7 DOCK10 DUSP11 DYNC1LI1 EBP EI24 EIF3D EIF3I EPS15 ETFA FAR1 FCER1A FH FNTA FOXQ1 GGTA1 GLO1 GNAI3 GOLGA8A GTF2B GTF2H2C_2 H2AC13 H2AC6 H2AC8 H3C13 HEATR3 HMGN3 HNMT HNRNPUL2 HOMER2 HOOK3 HSD17B10 IAH1 IARS2 IFI16 IL1R1 IL1R2 INIP IRF4 ISOC2 IVNS1ABP JKAMP JPT1 KMO KRCC1 LAMTOR3 LRPPRC LY75-CD302 LY96 MAF MAGED2 MAGT1 MAOA MAP3K5 MAT2B MED28 MED31 MICOS13 MMD MMP12 MPC1 MRPL3 MRPS10 MSMO1 MTX2 MYO5A N4BP1 NENF NFXL1 NIFK NIP7 NRAS NSF NSL1 OSER1 OTULINL OXNAD1 P4HA1 PANK2 PANK3 PCM1 PDE6D PFKP PGM2 PITHD1 PLPP1 POLR2L PON2 PRAG1 PRKAG1 PRRC1 PRXL2C PSMA2 PSMG1 PUM2 QPCT RAB33A RAMP1 RAN RAP1A RB1 REEP5 RFC2 RGL1 RIT1 RNASE1 RPA2 RPF1 RPL24 RPS3A RTCB RYK SBDS SDHB SEPHS1 SHOC2 SLC25A19 SLC25A20 SLC25A30 SLC27A3 SLC39A6 SLC46A3 SLC7A11 SLC7A8 SLK SNAPIN SNRNP27 SNRPD1 SNX2 SNX5 SOCS1 SPTLC1 SS18L2 STYX SUCNR1 SYNJ2BP-COX16 TAPT1 TCEAL8 TGFBR3L TIGAR TMEM128 TMEM184C TMEM33 TOP2B TTC9C TXNDC17 UBA3 UBE4A UQCRFS1 USO1 USP8 UVRAG VAMP7 WASHC4 WDFY4 XRN2 YIPF5 ZMYM6
Column: mmc6.xlsx-Table_S5-Unnamed_1

Genes (164): ABCC3 ABCG2 ABHD4 AFF4 ALDH1A1 ANXA11 APOC1 BCL2L1 BHLHE40 BHLHE41 BMPR2 CA2 CCL2 CDC42BPB CDKN1A CERT1 CHI3L1 CNOT6L CPD CRABP2 CXXC5 CYGB CYSTM1 CYTL1 DAB2 DCSTAMP DDIT4 DDX42 DENND2D DHRS11 DHRS3 DNAJA2 ECI1 ECPAS EGR2 EIF1B EIF2B2 EML4 EPAS1 ERGIC3 ERO1A FAM168B FAM20C FAM89A FDX1 FLT1 FN1 FNDC3A GALNT12 GDF15 GFPT1 GNAQ GOLIM4 GOSR1 GOT1 GOT2 GPC4 GSTO1 GTF3C2 H3C6 HIBADH HIF1AN HILPDA HK2 HMCES HMG20B IER5L IL1RN IQGAP2 ITGAE KCNE1 KEAP1 LGALS3 LIMK1 MAN1A1 MAP4K4 MATK ME1 MED1 MEF2A MGAT4B MGAT5 MR1 MRTO4 MSC NBR1 NCEH1 NDRG3 NGRN NOMO1 NPC1 OLR1 OSBP P2RX7 PABPC4 PAPSS1 PARP6 PCED1A PDE1B PDE3B PECR PHC1 PPARG PPM1M PRKX PTGS1 PTPN11 PTPN12 RALGAPB RASAL2 RMC1 RNF185 SCARB2 SCCPDH SEC24A SEL1L SLC25A40 SLC26A11 SLC29A3 SLC31A1 SLC35B2 SLC39A11 SLC9A7 SNAI3 SPIN1 SPINK1 SPRING1 SRXN1 SSRP1 ST14 ST6GALNAC6 STXBP1 TACO1 TESK1 TEX2 TGM2 TIMP3 TLK1 TMC6 TMEM140 TMEM91 TNFRSF21 TNFSF14 TOR1AIP1 TP53I3 TRAF3 TRIM44 TRUB2 TSPAN17 TSPAN3 TTC39C TTLL12 TUBG1 TXNRD1 UCHL1 UGGT1 UXS1 VKORC1L1 VWA5A WDFY1 WDR7 YBEY YIPF2 ZNF106
Column: mmc6.xlsx-Table_S5-Unnamed_2

Paper: PMC7218268
